Paper: PMC7560841
Source: Rummagene, which extracts columns of genes from supplementary tables. Genes are given as human symbols even where the study used another organism, and not in the table's order.

Column: 41419_2020_Article_3045.nxml--Gene_ID; 41419_2020_Article_3045.nxml--Gene_name
Caption: in huc-MSCs. As shown in Fig. 6A, PL significantly up-regulated the mRNA expressions of CDC**2**  Summary of the effects of PL and growth factors on the cellular and molecular targets in huc-MSCsCell viabilityCell cycleCell migrationmRNA expressionCDC25ACCNA2CCNB1CCND1E2F1E2F2VEGFAVEGFCProtein expressionPCNAMki-67Effective targets:Significant targets
Genes (10): CCNA2 CCNB1 CDC20 CDC25A CDC25B CDC25C CDC45 CDC6 E2F1 E2F2
